Source: Rummagene, which extracts columns of genes from supplementary tables. Genes are given as human symbols even where the study used another organism, and not in the table's order.

Genes (589): A2M ACAN ACE ACHE ACTB ACTG1 ACTN1 ACTN4 ADA ADA2 ADAM10 ADAM22 ADAM23 ADAM9 ADAMDEC1 ADAMTS4 ADGRL1 ADGRL3 ADH5 ADIPOQ ADPGK AEBP1 AGA AGRN AGT AHNAK AHSG AKR1B1 ALCAM ALDH9A1 ALDOC ALPL ANG ANXA1 ANXA2 ANXA5 AP2A1 AP2B1 APLP1 APLP2 APOA1 APOA4 APOC3 APOD APOE APP ARHGDIA ARRB2 ARSA ARSB ASAH1 ASAH2 ASTN2 ATG9A ATP6AP1 ATP6AP2 ATP6V1E2 AXL B2M B4GAT1 BCAN BCHE BLVRB BPNT2 BSG BTD C1QA C1QC C1QTNF4 C1R C1S C2 C4A C4BPA C4BPB C6 C7 C8A C8B C9 CA1 CA2 CACHD1 CADM1 CADM3 CALD1 CALM1 CALM2 CALM3 CALR CALU CAMK2A CANT1 CAP1 CAPN10 CAST CAT CBLN1 CCER2 CD109 CD14 CD177 CD200 CD99L2 CDH1 CDH13 CDH2 CDH5 CDH6 CDH7 CDH8 CDHR1 CDK5RAP3 CFB CFD CFH CFL1 CHAD CHGB CHI3L1 CHL1 CHRD CHRDL1 CKB CLSTN1 CLSTN3 CLU CNTFR CNTN1 CNTN2 CNTN4 CNTNAP4 COL11A1 COL12A1 COL14A1 COL15A1 COL18A1 COL1A1 COL1A2 COL5A1 COL5A2 COL6A3 COLEC12 COMT CPB2 CPE CPN2 CPQ CRABP1 CREG1 CRISP3 CRYM CSF1 CSPG5 CSRP1 CST3 CST6 CSTB CTHRC1 CTSB CTSC CTSD CTSV CYB5A DAG1 DCC DCHS1 DDAH1 DDR1 DKK3 DLST DNAJC13 DNAJC3 DPP7 DPYSL2 DSC2 ECM1 ECM2 EEA1 EEF1A1 EEF1G EEF2 EFCAB14 EFEMP1 EFEMP2 EFNA1 EFNB2 EIF5A ENO1 ENPP2 ENPP5 EPHA7 ESAM F12 F13B F2 F5 F9 FABP4 FABP5 FAM20C FAM3C FAT2 FBLN1 FBLN2 FBLN5 FBLN7 FBN1 FCGRT FCN2 FGA FGL2 FKBP1A FLNA FMOD FOLR3 FRAS1 FSCN1 FSTL1 FSTL5 FUCA2 GALM GALNS GALNT1 GALNT10 GALNT7 GAP43 GAPDH GAS6 GDF11 GDI2 GGT5 GM2A GMFB GNA11 GNAS GNPDA1 GNPTG GNS GOLIM4 GOLM1 GPC1 GPI GPLD1 GPR37 GRN GSN GSTO1 H1-2 H1-5 H2BC4 H2BC5 HBB HERC2 HEXA HEXB HGFAC HMGN1 HNRNPA1 HNRNPA2B1 HNRNPA3 HNRNPD HNRNPK HPX HSP90AA1 HSPA1A HSPA6 HSPA8 HSPB1 HSPG2 IGDCC4 IGFALS IGFBP1 IGFBP2 IGFBP5 IGFBP6 IGFBP7 IGSF1 IGSF8 IL1RAP IL6 IL6ST ISLR ITIH4 ITIH5 ITM2B JCHAIN KIF13A KIF13B KIT KLK6 KRT15 KRT25 KYAT3 LAMA1 LAMA2 LAMB1 LAMC1 LAMP1 LAP3 LASP1 LBP LCAT LCN2 LCP1 LDHA LFNG LGALS1 LGMN LHPP LMAN2 LMNA LRP1 LRP11 LRRC4B LRRN1 LSAMP LTA4H LTBP4 LTF LUM LYZ MAG MAN2A1 MAN2A2 MAN2B1 MAP2 MAP4 MARCKS MASP1 MCAM ME1 MERTK MFAP4 MGAM MGP MIF MLEC MMP2 MMP8 MMP9 MOG MRC1 MRC2 MSN MST1 MTCL1 MXRA8 MYLK MYOC NCAM1 NCAM2 NECTIN1 NEGR1 NELL2 NEO1 NFASC NHERF1 NID1 NID2 NME1 NME2 NPPC NPTX1 NPTX2 NPTXR NRCAM NRGN NRP2 NRXN1 NRXN2 NRXN3 NTM NTNG1 NTRK3 NUCB1 NUCB2 OAF OGN OLFM1 OLFML2A OLFML3 OMG OPCML P4HB PAM PARK7 PCDH1 PCDH10 PCDH17 PCDH7 PCDH9 PCMT1 PCNP PCOLCE PCP4 PCSK1 PCSK1N PDE4D PDIA3 PDXDC1 PDYN PEBP4 PEPD PFKP PFN2 PGD PGK1 PGLYRP1 PGLYRP2 PGM1 PGRMC1 PI16 PKM PLA2G7 PLBD2 PLCL2 PLD3 PLOD1 PLS3 PLTP PLXDC1 PLXDC2 PODXL2 POMGNT1 POSTN PPIA PPIB PPIC PPL PPP2R1A PPT1 PRDX1 PRDX2 PRDX4 PRDX6 PRNP PROC PROS1 PRRC2B PRRT3 PRTN3 PSAP PSMA2 PSMA3 PSMA5 PSMB1 PSMD2 PTPRD PTPRF PTPRG PTPRK PTPRN PTPRN2 PTPRS PTPRZ1 PUS7 PUS7L PZP QPCT QSOX1 RAB1B RACK1 RAN RARRES2 RB1CC1 RBP4 RCN2 RCN3 RELN RETN RGMA RGMB RNASET2 RNF13 ROBO1 RPN1 RRBP1 RYR2 S100A1 S100A12 S100A6 S100A8 S100A9 S100B SARS1 SBSN SDF4 SEC61B SELENBP1 SELENOP SELL SEMA3G SEMA4B SEMA6A SEMA6D SEMA7A SEPTIN3 SERPINA1 SERPINA5 SERPINA6 SERPINA7 SERPINB1 SERPIND1 SERPING1 SERPINH1 SERPINI1 SETD3 SEZ6 SEZ6L2 SFN SGCE SH3BGRL SH3BGRL3 SIRPA SLC38A10 SLC39A10 SLC4A1 SLC4A4 SLITRK4 SOD3 SORCS1 SORCS2 SORT1 SPARC SPARCL1 SPOCK1 SPOCK2 SPON1 SPP1 SPP2 SPRING1 SRGN ST6GAL2 STMN1 SULF2 SURF6 SUSD5 TAGLN TAGLN2 TALDO1 TCN1 TEX2 TGFB2 TGFBI TGFBR3 THBS1 THBS4 TIMP2 TKT TMEM132A TMEM132D TMSB10 TMSB4X TNC TNN TNXB TPI1 TPM1 TPM3 TPM4 TPP1 TPT1 TSC1 TSC22D4 TTN TTR TUBA1A TXNDC5 UBE2V1 UCHL1 VCAM1 VCL VCP VIM VLDLR VSIG4 VTN VWA1 VWF WDR1 WFIKKN2 YBX1 YWHAB YWHAE YWHAG YWHAH YWHAQ YWHAZ
Column: jne_20_1_016010.nxml--Symbol
Caption: ‘detected’ resulted in identification of 784 proteins in epoch 1, 756 proteins in epoch **2**  Proteins increased or decreased in perfusate after stimulation. Category 1 = proteins that were undetected at baseline and became detectable after stimulation. Category 2 = proteins that were detectable at baseline but were increased >150% after stimulation. Category 3 = proteins that were detected at baseline but become undetectable after stimulation. Category 4 = proteins that were decreased >150% after stimulation but were still detectableACHEADAADA2ADAM10ADAM23ADAMTS4ADGRL3ADPGKANGANXA1AP2B1APLP1ARSBASAH2ATP6AP2BCHEC1QTNF4C4BPAC8BCACHD1CAMK2ACANT1CAPN10CASTCD177CD200CDH7CDH8CDHR1CHI3L1CHRDCNTNAP4COL14A1COL15A1CTHRC1CTSCDCHS1DDR1DLSTDNAJC3EFNA1EPHA7ESAMFAM20CFAT2FBLN7FOLH1BFSTL5GALNSGALNT1GALNT10GALNT7GAS6GDF11GGT5GMFBGNPTGGNSGPLD1H2B1H2B1HH2B1KH2B1MH2B2FH2BC4HEXAHIST1H2BDHSP70HSP90AA1IGDCC4IGFBP1IGFBP6IGSF1IL1RAPIL6ITM2BKIF13AKIF13BLAMA1LBPLOC100038329LOC100125542LOC100152135LOC100152878LOC100156325LOC100156932LOC100156937LOC100512420LOC100621915LOC100622791LOC100623670LOC100736951LOC110258825LRRN1LTFLYZMAN2A1MASP1MGPMLECMMP8MMP9MOGMST1MXRA8NECTIN1NPPCNRGNNTRK3NUCB2OLFML2AOLFML3PCDH10PCDH17PCDH7PCDH9PCP4PDE4DPDYNPFKPPGDPGLYRP1PGRMC1PI16PLA2G7PLBD2PLTPPODXL2POMGNT1POSTNPPLPPT1PRRC2BPRTN3PSAPPTPRKPUS7QPCTRETNRNF13RPN1S100A6S100A8S100A9SAA3SBSNSELENOPSEMA6ASEMA6DSEPTIN3SERPINA5SERPINA6SERPINB1SETD3SH3BGRLSLA-2SLC38A10SLC39A10SLC9A3R1SLITRK4SPAI-2SPOCK1SPP1SPP2SPRING1SRGNST6GAL2STMN1SUSD5TCN1TEX2THBS1TMEM132DTNXBTSC1TSC22D4VLDLRVSIG4VWA1WAP-3ACEADAM22ADAM9ADAMDEC1ADGRL1AEBP1AGAAGRNAGTAHSGALCAMALDOCALPLAMY2APLP2APOA1APOA4APOC3APODAPOEAPPARSAASAH1ATP6AP1ATP6V1E2AXLB2MB4GAT1BCANBPNT2BSGBTDC1QAC1QCC1RC1SC2C3H16orf89C4AC6C7C8AC9CADM1CADM3CALRCBLN1CCER2CD109CD14CD99L2CDH1CDH13CDH2CDH5CDH6CFBCFDCFHCHGBCHL1CHRDL1CLSTN3CLUCNTFRCNTN1CNTN2CNTN4COL11A1COL18A1COL1A1COL1A2COL5A1COL6A3COLEC12CPB2CPECPQCREG1CRISP3CRYMCSF1CSPG5CST3CST6CTSBCTSDCTSVDAG1DCCDKK3DPP7DSC2ECM1ECM2EFCAB14EFEMP1EFEMP2EFNB2ENPP2ENPP5F12F2F5F9FAM3CFBLN1FBLN2FBLN5FBN1FGL2FKBP1AFMODFOLR3FSTL1FUCA2GAP43GAPDHGM2AGNASGOLIM4GOLM1GPC1GPR37GRNGSNHERC2HEXBHGFACHPXHSPG2IGFALSIGFBP2IGFBP5IGFBP7IGSF8IL6STISLRITIH4ITIH5KITKLK6LAMA2LAMB1LAMC1LAMP1LCATLCN2LCP1LFNGLGMNLMAN2LOC100153854LOC100512873LOC100515166LOC100521789LOC100623720LOC100624077LOC100736623LOC100738836LOC102159373LOC102161654LOC110255221LOC110256441LOC110258046LOC110258648LOC110258649LOC110258651LOC396684LRP1LRP11LRRC4BLSAMPLTA4HLTBP4MAGMAN2A2MAN2B1MCAMMERTKMFAP4MMP2MRC1MRC2NCAM1NCAM2NEGR1NELL2NEO1NFASCNID1NID2NPG1NPG3NPG4NPTX1NPTX2NPTXRNRCAMNRP2NRXN1NRXN2NRXN3NTMNTNG1NUCB1OAFOGNOLFM1OMGOPCMLPAMPCMT1PCOLCEPCSK1PCSK1NPEBP4PG-2PGLYRP2PKMPLD3PLOD1PLXDC1PLXDC2PMAP-23PMAP-36PPICPR39PRNPPROCPROS1PRRT3PSMD2PTPRDPTPRFPTPRGPTPRNPTPRN2PTPRSPTPRZ1QSOX1RARRES2RBP4RELNRGMARGMBRNASET2ROBO1S100A12SARS1SDF4SELENBP1SELLSEMA3GSEMA4BSEMA7ASERPINA1SERPINA3-2SERPINA7SERPIND1SERPING1SERPINI1SEZ6SEZ6L2SGCESIRPASOD3SORCS1SORCS2SORT1SPARCSPARCL1SPOCK2SPON1SULF2SURF6TALDO1 [...]

Paper: PMC9855636
